Paper: PMC11130389
Source: Rummagene, which extracts columns of genes from supplementary tables. Genes are given as human symbols even where the study used another organism, and not in the table's order.

Column: DataSheet3.xlsx-Sheet1-gene_name
Genes (1422): AADACL3 AAK1 ABCA1 ABCA2 ABCA3 ABCA5 ABCB1 ABCB11 ABCB4 ABCB5 ABCB7 ABCC1 ABCC2 ABCC3 ABCC4 ABCC6 ABCG1 ABCG2 ABCG4 ABCG5 ABCG8 ACAA2 ACE ACE2 ACKR2 ACOT11 ACOX2 ACOXL ACP5 ACTA1 ACTG2 ACTR3C ACVR1 ADAM2 ADAM30 ADAMTS17 ADAMTS2 ADAMTSL1 ADARB2 ADD3 ADH1A ADIPOQ ADPRH ADRA1A ADRA2B AFP AGK AGL AGR3 AGT AGTR1 AIF1L AIRE AK9 AKNA AKNAD1 AKR1C1 AKR1C4 AKR1D1 AKT1 ALAS2 ALB ALDH1A1 ALG1 ALG13 ALG2 ALG3 ALG6 ALG8 ALG9 ALLC ALMS1 ALOX12B ALPK3 ALPL ALPP ALX4 AMACR AMBP AMER3 AMH AMY1C ANG ANGPTL3 ANO3 ANPEP ANXA2 ANXA5 AOC3 APEH APELA APOA1 APOA2 APOA4 APOB APOC1 APOC2 APOC3 APOC4 APOE APOF APOL1 APOL2 APOL6 APOM APP AQP1 AQP4 AR ARAP2 AREG ARHGEF19 ARID4A ARSJ ARX ASGR1 ASIP ASPA ASPN ATAD5 ATG9B ATM ATP11A ATP11B ATP11C ATP2A1 ATP6AP1 ATP6V0A2 ATP7B ATP8A1 ATP8A2 ATP8B1 ATP8B2 ATP8B3 ATP9A ATRNL1 AUNIP AVP AWAT2 AXIN1 AXIN2 AXL BAAT BARD1 BCHE BCKDHA BCL2 BCL2L10 BDNF BEND4 BGLAP BHLHE41 BIRC2 BIRC3 BLVRA BLVRB BMI1 BMP15 BMP2 BMP6 BMP7 BPI BPIFA1 BRD2 C1QL1 C4BPA CA2 CA9 CABIN1 CACNA1B CACNA1C CADM3 CADM4 CALCA CALR CALY CAMTA1 CARD11 CASP3 CASP8 CASP9 CASZ1 CAT CAV1 CAV2 CAV3 CBR1 CCBE1 CCDC102B CCDC127 CCDC136 CCDC141 CCDC148 CCDC181 CCDC183 CCDC57 CCDC7 CCDC85A CCK CCKAR CCL2 CCL25 CCL27 CCL3 CCL4 CCL4L2 CCL5 CCN1 CCN2 CCNE2 CCNI2 CCR2 CCR4 CCR5 CCR6 CCR9 CD14 CD177 CD1D CD24 CD27 CD36 CD3D CD4 CD40 CD40LG CD58 CD79A CD80 CD8A CD8B CDAN1 CDC25A CDC50A CDC50B CDC6 CDH1 CDH10 CDH2 CDH5 CDHR4 CDK5RAP3 CDKL2 CDKN1A CDT1 CEACAM4 CEACAM5 CEL CELA1 CELA3A CELA3B CELSR1 CENPB CEP164 CES1 CES2 CETP CFAP74 CFL1 CFLAR CFP CFTR CGA CGB3 CH25H CHAD CHAF1B CHGA CHGB CHI3L2 CHKA CHRNA6 CHUK CIITA CIMAP1A CLCA1 CLCA4 CLCN1 CLDN1 CLDN10 CLDN14 CLDN7 CLEC16A CLEC1B CLEC3B CLN6 CLN8 CLU CNBP CNDP1 CNKSR2 CNR1 COG2 COL13A1 COL18A1 COL1A1 COL1A2 COL25A1 COL4A6 COL5A1 COLEC11 COLEC12 COMT COPE CORIN CP CPB1 CPEB1 CPEB2 CPQ CPT1A CPT1B CRB3 CREB1 CREBBP CRH CRISPLD1 CRISPLD2 CRNN CRP CRYBB3 CSGALNACT1 CSH1 CSMD2 CSPG4 CSRP1 CST3 CST6 CST9 CT45A5 CTF1 CTLA4 CTNNB1 CTRC CTSG CTSK CTSS CTTN CUBN CXCL10 CXCL16 CXCL2 CXCL8 CXCL9 CXCR3 CXCR5 CYB5R3 CYBA CYCS CYGB CYP11A1 CYP17A1 CYP19A1 CYP1A2 CYP27A1 CYP2B6 CYP2C19 CYP2C9 CYP2D6 CYP2R1 CYP39A1 CYP3A4 CYP3A5 CYP46A1 CYP51A1 CYP7A1 CYP7B1 CYP8B1 DACT2 DAG1 DAND5 DAPL1 DBF4 DBNDD2 DBT DBX1 DCD DCDC2 DCLK1 DCST1 DCTN4 DEFB1 DEFB103B DENND1B DENND4A DGKG DGUOK DHCR24 DHCR7 DIAPH3 DIO1 DIO2 DIO3 DIS3 DIS3L DISC1 DISP1 DLAT DLD DMBT1 DMD DNAAF19 DNAH7 DNAJC3 DNAL1 DNASE2 DOC2B DOK7 DONSON DPP4 DPPA5 DRAP1 DSPP DUS3L E2F1 E2F7 E2F8 EBP EBPL EDN1 EDN2 EDN3 EDNRA EEF1A2 EFCAB11 EGF EGR1 EHD1 EHHADH EIF4E EIF4E2 ELANE ELAVL1 ELF1 ELL2 ELMO1 ENG ENO1 ENPP2 ENTPD2 EPAS1 EPB41 EPB41L4B EPCAM ERCC1 ERICH6 ESR1 ESR2 ESYT3 ETS1 EXOSC1 EXOSC2 EXOSC3 EXOSC4 EXOSC5 EXOSC6 EXOSC7 EXOSC8 EXOSC9 EXTL1 EZR F10 F2 F2R F3 F5 FABP4 FABP6 FADS1 FAH FAM124A FAM131B FAM153A FAM174B FAM187B FAM221A FAM43A FANCA FAS FASLG FAXDC2 FBN1 FBXL20 FBXL4 FBXO43 FBXO5 FCAMR FCER2 FCGR2A FCRL2 FCRL5 FDFT1 FDPS FDXR FECH FFAR3 FGF10 FGF13 FGF19 FGFBP1 FGFR4 FHL2 FIBP FICD FLT4 FN1 FOXA2 FOXC2 FOXE3 FOXO1 FOXP3 FOXQ1 FOXS1 FRMD4A FRMD7 FUT2 FXYD3 G6PD GAB3 GALK1 GALNT15 GALNT18 GATA6 GATM GBA1 GBA3 GDAP1L1 GDF3 GEN1 GFER GFRA1 GFRA4 GGT1 GH1 GHR GHRHR GHRL GINS1 GJD3 GLI2 GLIS3 GLUL GLYATL3 GNAI3 GNG3 GNLY GNMT GOT1 GOT1L1 GPBAR1 GPD1 GPIHBP1 GPNMB GPR137C GPR15 GPR183 GPR35 GPRC5D GPRC6A GPT GPX1 GRAPL GREB1 GRK5 GRM2 GRM7 GSR GSTP1 GUCY2C GZMB H2AC18 HADH HADHA HADHB HAMP HAPLN1 HAPLN4 HAUS8 HCRT HDAC2 HDAC9 HDLBP HEPACAM HERC5 HES1 HES2 HFE HGF HGFAC HHATL HHIP HIF1A HK3 HLA-A HLA-B HLA-C HLA-DQA1 HLA-DQB1 HLA-DRB1 HMGA1 HMGB2 HMGCL HMGCR HMGCS1 HMGCS2 HMOX1 HNF1A HNF1B HNF4A HOXD11 HPN HRAS HRH2 HSD11B2 HSD17B4 HSD3B1 HSD3B7 HSPA12B HSPA8 HSPB1 HSPD1 HSPG2 HTR3A HYAL1 ICAM1 ICAM3 ICOSLG IDH1 IDI1 IDI2 IDO1 IFNA1 IFNA10 IFNA2 IFNA7 IFNB1 IFNE IFNG IFNL1 IFNL3 IFNLR1 IGF1 IGF2 IGFBP1 IGFBP3 IGFL3 IHH IKZF3 IL10 IL11 IL12A IL12B IL12RB1 IL12RB2 IL17A IL18 IL18R1 IL1A IL1B IL1RAPL2 IL1RN IL2 IL21 IL22 IL2RA IL2RB IL31RA IL33R IL3RA IL4 IL6 IL7R INS INSIG1 INSIG2 IPO13 IQCC IRF5 IRX6 ITGA5 ITGAL ITGAM ITGAV ITGB1 ITGB2 ITGB6 IWS1 JAG1 JAK2 KALRN KANK3 KANK4 KBTBD8 KCNK7 KDR KEAP1 KIF12 KIR2DS4 KITLG KLB KLF6 KLHL14 KLK13 KLK3 KRAS KRT18 KRT19 KRT7 KRT8 KRTAP12-4 KRTAP13-4 KRTAP2-2 KRTAP2-3 KRTAP20-3 KRTAP3-2 KRTAP5-6 KYNU LACTB LAIR1 LAMA4 LAMP2 LAP3 LBR LBX2 LCAT LCE1C LCN12 LDB2 LDLR LDLRAD4 LDLRAP1 LEFTY1 LEFTY2 LEP LEPR LGALS3 LGALS3BP LGALS8 LHFPL1 LIFR LILRA3 LILRA5 LIN9 LINGO1 LIPA LIPC LIPE LIPG LIPK LOC647264 LOX LOXL2 LPA LPL LRP1 LRP1B LRRC39 LRRC4 LRRC52 LRRD1 LRRIQ3 LRRK2 LRRN4 LSM2 LSS LTA LTB LTF LY75 LYPD1 LYPD8 LYZL2 MAD2L2 MADCAM1 MAFG MAGEB5 MALL MAML3 MAN2A2 MANBA MAP1LC3A MAP1LC3B MAP3K14 MAPK1 MAPK14 MAPK3 MAPK8 MAPK8IP2 MAPK9 MARVELD3 MAS1 MAT1A MBD2 MBL2 MBOAT7 MBTPS1 MBTPS2 MC3R MCCC2 MCF2L MCL1 MCM10 MECOM MECP2 MED12 MET MFHAS1 MIER1 MKI67 MKRN2OS MLN MMD MME MMEL1 MMP1 MMP13 MMP14 MMP15 MMP2 MMP3 MMP7 MMP9 MMRN2 MMS22L MNMIP1 MPI MPO MPV17 MRGPRD MRPS18C MS4A5 MS4A6E MSLN MSR1 MST1 MSTN MT-ATP6 MT-ND1 MT-ND2 MT-ND5 MTREX MTSS1 MTTP MTUS1 MUC16 MUC7 MVD MVK MXRA5 MYC MYF5 MYH7 MYLIP MYLK3 MYO16 MYO3A MYO5B MYO7A MYT1 NAA38 NAB1 NADSYN1 NAIP NALCN NANOG NCAM1 NCEH1 NCR3 NDST3 NDST4 NEDD9 NEK7 NETO1 NEUROG3 NFATC2 NFE2L2 NFKB1 NFKB2 NFKBIA NGF NHLH1 NHLRC4 NISCH NKPD1 NKX2-8 NLRP12 NLRP2 NLRP3 NOD2 NOG NOL4L NOS2 NOS3 NOTCH2 NOTO NOX3 NOX5 NPC1 NPC1L1 NPC2 NPHP3 NPHP4 NPHS1 NPPC NPY2R NR0B2 NR1H2 NR1H3 NR1H4 NR1I2 NR1I3 NR3C1 NR3C2 NR4A2 NR5A2 NRG2 NRXN1 NSA2 NSDHL NTN3 NTRK1 NUAK1 NUP210 NUP62CL NXF2 NXPH3 OBP2B OGDH OLFM1 OLR1 OOSP1 OPN1SW OPRK1 OR10A7 OR10G7 OR10X1 OR10Z1 OR12D3 OR13H1 OR14C36 OR1M1 OR2C1 OR2H2 OR2J3 OR2M3 OR2T12 OR2T2 OR2T5 OR2W3 OR4A5 OR4N4 OR51A7 OR51B5 OR51I1 OR51I2 OR51S1 OR52E6 OR56B4 OR7G3 OR8A1 OR8U1 ORC6 OSBP2 OSBPL1A OSBPL5 OSR1 OTC OTOG OTOR P2RY2 PADI1 PARM1 PARP1 PCBP3 PCDHGA8 PCF11 PCNA PCOLCE2 PCSK9 PCTP PDCD1 PDE5A PDHA1 PDHX PDP1 PDXK PDZD7 PDZRN4 PECAM1 PEX26 PEX5L PGBD3 PGLYRP2 PGM5 PHB2 PHF21B PHLDA1 PHOSPHO2-KLHL23 PIANP PIGK PIK3C2A PIK3CG PIK3R1 PITPNC1 PIWIL2 PKHD1 PLA2G4E PLAT PLAU PLCL2 PLD1 PLIN4 PLK1 PLSCR3 PLXNC1 PML PMVK PNKD PNLIP PNPLA3 PODXL POGLUT1 POLR2F POMC PON1 POU2AF1 PPARA PPARD PPARG PPARGC1A PPIG PPM1N PPP1R14C PQBP1 PRAMEF12 PRDM12 PRDX4 PRF1 PRG2 PRKAA1 PRKAA2 PRKCA PRL PRLR PROKR2 PRPF3 PRPF31 PRPF4 PRPF6 PRR14L PRR23C PRSS35 PRSS57 PRTN3 PSG11 PSG2 PSRC1 PTCH1 PTGDR2 PTGS2 PTHLH PTPN22 PTPRO PTPRZ1 PYGM RAB44 RAC1 RAD51 RAD51B RAG2 RAI1 RAPH1 RARA RASGEF1B RASGRP1 RASL11B RASSF2 RBL1 RBM34 RBM7 RBP3 RBP4 RDH8 RDX REC114 REEP1 REG1A RELA REN RERE RESP18 RFESD RFX6 RGS18 RGSL1 RHCG RHOA RHOD RHOXF2 RIGI RIMS1 RNF144A RNF157 RNPC3 ROS1 RP9 RPE65 RPS4Y1 RPS6KA4 RPS6KB1 RSPH10B RSU1 RTBDN RTKN2 RTN1 RXRA S100A9 S100B SAA1 SACK1B SASH1 SCAP SCARB1 SCARF1 SCIMP SCIN SCN11A SCN4A SCN5A SCP2 SCT SCTR SEBOX SEC14L2 SEC16B SELE SELL SELP SEMA3E SEMA4D SEPSECS SERPINA1 SERPINA3 SERPINA7 SERPINB2 SERPINC1 SERPINE1 SERPING1 SFRP2 SFTPB SGSM3 SHB SHBG SHC3 SHH SIGLEC7 SIGLEC8 SIRPB1 SIRT1 SIX3 SKIC2 SKIC3 SKIC8 SLAMF7 SLC10A1 SLC10A2 SLC10A4 SLC16A12 SLC17A5 SLC22A1 SLC23A2 SLC24A4 SLC25A13 SLC26A3 SLC27A5 SLC32A1 SLC35C1 SLC4A2 SLC51A SLC51B SLC5A1 SLC5A10 SLC6A4 SLC9A3 SLCO1A2 SLCO1B1 SLCO1B3 SLCO1C1 SLCO6A1 SLN SLPI SMAD1 SMAD3 SMIM24 SMIM5 SNAP91 SNRNP200 SNX17 SOAT1 SOAT2 SOCS1 SOD1 SOD2 SORL1 SOST SOX18 SOX9 SP1 SP100 SP140 SPACA7 SPAG11B SPANXC SPATA13 SPATA45 SPDYE2 SPDYE4 SPECC1 SPIB SPINK4 SPINT2 SPMIP8 SPP1 SPRR1A SPRR4 SQLE SQSTM1 SRC SRCIN1 SREBF1 SREBF2 SSB SST SSX3 ST13 STAR STARD13 STARD3 STAT3 STAT4 STIL STMN2 STON1-GTF2A1L STS STX12 STX1A STX3 STXBP2 STXBP5L SULT2A1 SULT2B1 SUN2 SUN5 SVEP1 SYCE3 SYNDIG1 SYP SYT14 TAB2 TAF6 TARDBP TAS2R4 TBX4 TCF4 TCF7 TCP10L TCTN3 TERF1 TERT TEX13A TEX19 TF TFAM TFF3 TFRC TGFA TGFB1 TGFB2 TGFBR2 TGM1 TGM3 THBD THBS1 THPO THY1 TICRR TIMMDC1 TIMP1 TIMP2 TJP1 TJP2 TLL1 TLR2 TLR3 TLR4 TLR9 TM4SF1 TM6SF2 TM7SF2 TMEM100 TMEM108 TMEM132B TMEM178A TMEM178B TMEM200C TMEM232 TMEM41A TMEM97 TMPO TMPRSS12 TNF TNFRSF10A TNFRSF10B TNFRSF14 TNFRSF18 TNFRSF1A TNFRSF25 TNFSF10 TNFSF15 TNFSF4 TNPO3 TNXB TP53 TP63 TPH2 TPMT TPO TRAF3IP3 TRAIP TREM1 TRERF1 TRIM21 TRIM29 TRIM43 TRIM49B TRIQK TRPC4 TRPV1 TSBP1 TSEN34 TSLIG1 TSPAN16 TSPAN33 TSPO TSPO2 TSPYL6 TTC29 TTC7A TTR TULP3 TWNK TXN2 TXNRD1 TYK2 TYR UBA5 UBD UBTFL1 UCP2 UGT1A1 UGT1A9 UGT2B7 UGT3A1 UMODL1 URAD USH1G USP51 USP53 UTP4 VCAM1 VCF2 VCP VDR VEGFA VEGFC VHL VIL1 VIPAS39 VIPR2 VLDLR VMA12 VMA22 VN1R5 VPS33B VPS4B VWA3A VWF WDFY4 WDR35 WDR76 WFDC1 WFDC2 WFDC8 WNT7B WRAP53 XAGE2 XDH XIAP XK XRCC3 YARS1 YY1 ZBTB10 ZBTB32 ZC2HC1B ZCCHC12 ZCCHC7 ZCCHC8 ZFYVE19 ZNF174 ZNF367 ZNF396 ZNF519 ZNF521 ZNF546 ZNF600 ZNF628 ZNF697 ZNF711 ZNF717 ZNF772 ZP1

Column: DataSheet2.xlsx-Sheet1-Target
Genes (457): ABAT ABCB1 ABCC1 ABCG2 ABL1 ACHE ACLY ADA ADAM10 ADAM17 ADAMTS5 ADK ADORA1 ADORA2A ADORA2B ADORA3 ADRA1A ADRA1D ADRA2A ADRA2B ADRA2C AGTR1 AHCY AHR AKR1A1 AKR1B1 AKR1B10 AKR1C1 AKR1C2 AKR1C3 AKR1C4 AKT1 ALDH2 ALK ALOX12 ALOX15 ALOX5 ALOX5AP ALPL AMY1A APEX1 APH1A APH1B APP AR ARG1 ATP1A1 AURKA AURKB AVPR2 AXL BACE1 BCHE BCL2 BCL2L1 BRAF BTK CA1 CA12 CA13 CA14 CA2 CA3 CA4 CA5A CA5B CA6 CA7 CA9 CACNA2D1 CAMK2B CASP2 CASP3 CASP6 CASP7 CASP8 CBR1 CCNA1 CCNA2 CCNB1 CCNB2 CCNB3 CCND1 CCNE1 CCNT1 CD38 CDA CDC25A CDC25B CDC45 CDK1 CDK2 CDK4 CDK5 CDK5R1 CDK6 CDK9 CES1 CES2 CFTR CHEK1 CHRM1 CHRNA7 CNR1 CNR2 COMT CRHR1 CSNK1D CSNK1G1 CSNK2A1 CXCR1 CXCR3 CYP17A1 CYP19A1 CYP1B1 CYP26A1 CYP26B1 CYP2D6 CYP51A1 DAO DAPK1 DNMT1 DPP4 DRD1 DRD2 DRD3 DRD4 DUSP3 ECE1 EDNRA EGFR EGLN1 EIF2AK3 EIF4A1 EIF4H EPHA2 EPHX2 ERBB2 ERN1 ESR1 ESR2 ESRRA ESRRG F10 F2 F2R F3 FAAH FABP1 FABP2 FABP3 FABP4 FABP5 FASN FCER2 FDFT1 FFAR1 FGF1 FGF2 FGFR1 FLT3 FNTA FNTB FOLH1 FTO FUCA1 FUT4 FUT7 FYN G6PD GAA GABBR1 GABBR2 GABRA1 GABRA2 GABRB2 GABRB3 GABRG2 GAPDH GBA1 GCG GGH GLO1 GLRA1 GLRA2 GPBAR1 GPR35 GPR55 GRB2 GRK1 GRK6 GRM5 GSK3B GSTK1 GSTM2 GSTP1 GUSB HAO1 HCAR2 HDAC1 HDAC3 HEXA HEXB HIF1A HK1 HK2 HMGCR HPRT1 HPSE HRAS HRH3 HRH4 HSD11B1 HSD11B2 HSD17B1 HSD17B2 HSD17B3 HSP90AA1 HSPA5 HSPA8 HTR1B HTR2A HTR2B HTR2C HTR6 IDO1 IGF1R IGFBP3 IL2 IMPDH1 IMPDH2 INMT INSR ITGA4 ITGB1 KCNH2 KDM2A KDM3A KDM4A KDM4C KDM4D KDM4E KDM5B KDM5C KDM6B KDR KIT KLK1 KLK2 LARS1 LCK LDHA LDHB LGALS3 LGALS4 LGALS8 LGALS9 LIPC LIPG LTA4H MAG MANBA MAOA MAOB MAP3K9 MAPK1 MAPK14 MAPK3 MAPK8 MAPKAPK2 MAPT MCL1 MET MGAM MGMT MIF MLNR MME MMP1 MMP12 MMP13 MMP14 MMP2 MMP3 MMP7 MMP8 MMP9 MPG MPO MT-ND4 MTOR MYLK NAALAD2 NAE1 NCSTN NEK2 NEK6 NEU2 NEU3 NEU4 NGFR NMUR2 NOS2 NOX4 NPC1L1 NQO1 NQO2 NR0B2 NR1H2 NR1H3 NR1H4 NR1I3 NR3C1 NTRK1 NUAK1 ODC1 OGA OPRD1 OPRK1 OPRM1 P2RX3 P2RY1 PABPC1 PARP1 PDE4A PDE4B PDE5A PDK1 PFKFB3 PGD PGF PGR PHF8 PIK3C2A PIK3C2G PIK3CA PIK3CG PIK3R1 PIM1 PIN1 PIP4K2C PKN1 PLA2G10 PLA2G1B PLA2G2A PLA2G5 PLAA PLG PLK1 PNP POLA1 POLB PPARA PPARD PPARG PPM1A PPM1B PPP2R5A PRKACA PRKCA PRKCB PRKCG PRKCZ PSEN1 PSEN2 PSENEN PTAFR PTGER2 PTGER4 PTGES PTGFR PTGS1 PTGS2 PTK2 PTPN1 PTPN2 PTPRC PTPRS PYGB PYGL PYGM RAF1 RARA RARB RARG RELA RET RNASEH1 ROCK1 ROCK2 RORC RPS6KA1 RPS6KA3 RXRA RXRB RXRG SAE1 SCD SERPINA6 SERPINE1 SGK1 SHBG SHH SI SIGMAR1 SIRT1 SLC22A12 SLC22A6 SLC29A1 SLC5A1 SLC5A2 SLC5A4 SLC6A2 SLC6A3 SPHK1 SPHK2 SQLE SRC SRD5A2 SSTR1 SSTR2 SSTR3 SSTR4 SSTR5 ST3GAL3 ST6GAL1 STAT1 STAT3 SYK TACR2 TAS2R31 TDP1 TEK TERT TK1 TLR4 TNF TNKS TNKS2 TOP1 TOP2A TPMT TRPA1 TRPM8 TRPV1 TTL TTR TYMP TYMS TYR UBA2 UGT2B7 VARS1 VDR VEGFA WEE1 XDH
